Paper: PMC9303232
Gene lists read by software from the paper's tables and supplementary files (Rummagene). Names were converted to human gene symbols, whatever the organism studied; row order is not kept.

Column: MEC-31-1700-s002.docx-2-Gene
Caption: individuals per location representing four populations in Hawai'i and Australia (Figure 1 and Table **S1**)  Table S1‐S5  Click here for additional data file
Genes (12): LRRK2, PAK2, MAST3, MCOLN3, CA14, DNAH7, ARHGAP29, GET1, MAN2B1, RBM4B, PINLYP, CCDC47

Column: MEC-31-1700-s002.docx-3-Gene
Caption: individuals per location representing four populations in Hawai'i and Australia (Figure 1 and Table **S1**)  Table S1‐S5  Click here for additional data file
Genes (11): DNAH3, CEP290, NPW, VWA5B2, GET1, MAN2B1, SLC4A2, ANKRD13B, WNT5A, PAK2, NUCB2

Column: MEC-31-1700-s002.docx-4-Gene
Caption: individuals per location representing four populations in Hawai'i and Australia (Figure 1 and Table **S1**)  Table S1‐S5  Click here for additional data file
Genes (24): DNMBP, NUAK1, EPB41L4A, MMP9, KL, KRAS, TNFAIP2, SAMD10, RLN3, RCAN2, KIF3C, GIGYF1, IARS1, PRKAG2, SH2D4A, RAB5B, TFR2, LRRK2, NPW, PPP2R5B, TMEM38A, AGRP, MCOLN3, NUMA1
